Paper: PMC10726628
Source: Rummagene, which extracts columns of genes from supplementary tables. Genes are given as human symbols even where the study used another organism, and not in the table's order.

Column: 12951_2023_Article_2218.nxml--Genes
Caption: per the manufacturer’s protocol. The primers used for the reaction are listed in Table **1**  Specific primer sequences for qRT-PCRCEANSESCCCycACycD1CycECDK2Cdc25ACdc14API3KEDN1GRB2THBS1ITGB1ITGA3CLDN1CLDN2CSNK2BF11RHRASJAM3Caspase-3Bcl-2BaxBadGAPDH
Genes (16): GRB2, CSNK2B, BCL2, HRAS, SERPINB3, F11R, THBS1, EDN1, ITGA3, GAPDH, ENO2, CLDN1, JAM3, CDK2, CLDN2, ITGB1
